Paper: PMC9561534
Gene lists read by software from the paper's tables and supplementary files (Rummagene). Names were converted to human gene symbols, whatever the organism studied; row order is not kept.

Column: mmc2.xlsx-Top_300_competency-Table_S2_Top_300_genes_associated_with_cerebral_organoid_competency_related_to_Figure_3
Caption: non-competent hPSCs showed enrichment for genes associated with primed pluripotency (Figures 3C and S3B; **Tables S2**)  Table S2. Top 300 genes associated with cerebral organoid competency, related to Figure 3
Genes (212): AADACL3, ACP3, ACSM1, ACTA1, ACTG2, ADAMTS14, ADCY7, ADRA2A, AHRR, ALKAL1, ALPG, ANGPTL4, ANXA1, ARHGAP25, ARRDC3, ATP6V0A4, ATP8B1, ATXN1, AZIN2, BCL6, BGN, BIK, BMP4, BMP7, BMPER, C5orf58, CA10, CAB39L, CACNA1F, CAV1, CAV2, CCDC68, CCN2, CCSAP, CD19, CD52, CDH13, CDH8, CEMIP, CEP85L, CFD, CHP2, CHST8, CNGA1, CNR1, COL12A1, COL28A1, COL5A3, COX6B2, CPEB2, CPNE7, CPT1A, CRYAB, CRYL1, CTCFL, CYP26A1, DACT1, DACT3, DLL1, DNAH3, DPPA2, DPPA3, DQX1, DUSP10, DYNC1I1, EDN1, EFCAB13, EGR1, ELAVL3, ERVH48-1, FA2H, FAM20A, FBXW12, FGF16, FN1, FOS, FOSB, FOXB1, FOXO4, FRMPD4, FZD10, GALNT3, GAP43, GDF3, GREM1, GRHL3, GRIP2, GRPR, HEY2, HHEX, HPGD, HTR1D, ICAM5, ID1, ID4, IGFBP7, IL32, INMT, KATNAL2, KCNK12, KLF4, KLF5, KLF9, LCP1, LDHD, LDLRAD2, LEFTY1, LEFTY2, LOX, LPAR6, LRRTM1, LRRTM3, LSMEM2, MADCAM1, MAFA, MAGEA4, MCF2L2, MCTP1, MECOM, MMP9, MOG, MPPED2, MSX2, MYCT1, MYO15B, MYOF, N4BP2L1, NECTIN4, NEFH, NFIA, NIPAL1, NLRP12, NLRP7, NODAL, NPY1R, NPY5R, NRBP2, NTN3, NTN4, NTNG1, NXNL2, OAF, OOEP, OPCML, P2RX2, PAPPA2, PCDH19, PCDH8, PCDHA1, PCDHB3, PI15, PIK3IP1, PIM1, PLAAT5, PLEKHA2, PLP1, PMAIP1, POTEF, PRR35, PTCH1, PTGS2, PTH1R, PTH2R, PTPRN, RAG1, RBMS3, RBP5, RIN2, RIPOR3, RTP1, S100A6, SAXO4, SCGB3A2, SCNN1G, SELENOP, SGCD, SGK1, SHC2, SLC35D3, SLC39A4, SLC52A1, SLC5A12, SLCO1A2, SLCO1B1, SOX15, SP140L, SPINK5, SPNS2, SPP1, STAG3, SYT5, TDRD1, TDRD12, TFAP2C, TFCP2L1, TGFB3, THRB, TMEM54, TMEM64, TPPP, TRIM38, TRPC6, TSPAN18, TSPEAR, TULP2, TWIST2, UAP1L1, UBE2QL1, UTF1, WDR72, ZEB1, ZYG11A

Column: mmc3.xlsx-Top_300_incompetency-Table_S3_Top_300_genes_associated_with_cerebral_organoid_non-competency_related_to_Figure_3
Caption: was separated by both cell line origin and cell culture conditions (Figures 3A and **S3**)  Table S3. Top 300 genes associated with cerebral organoid non-competency, related to Figure 3
Genes (262): ABCG1, ACSS1, ACSS2, ADAMTS17, ADAMTS8, ADCY5, ADCY8, AHSP, ALCAM, ALOX12, ALPK2, AMBP, ANKRD33B, ANO1, ANOS1, APCDD1, APLN, APOBEC3B, APOL6, AQP3, ARAP2, ARC, ATAD3C, B3GAT2, BAALC, BCAN, BCHE, BNC1, BTBD17, C1orf94, C5, C6orf141, CADM3, CALCR, CAPN13, CCBE1, CCDC177, CCDC74B, CCK, CCKBR, CCL26, CCR10, CDH9, CFTR, CHGA, CHODL, CHRNA9, CHST13, CITED1, CLDN1, CLGN, CLVS2, CORO1A, CUZD1, CX3CL1, CYP2J2, DAGLA, DCAF12L2, DHCR24, DNER, DOCK10, DPP4, DPYSL5, DSEL, DUSP6, DYNLT5, E2F2, ECSCR, ELN, EMX1, EPHA6, FABP7, FAM111B, FAM13C, FAM167A, FAM89A, FAS, FASN, FBN2, FEZF1, FGFBP3, FHOD3, FJX1, FOXP4, FZD2, GALNT9, GDA, GJB3, GLYATL1, GPM6A, GRIN2B, GRM3, GYPC, HLA-F, HLA-G, HMCN1, HMGCR, HMGCS1, HMOX1, HPCAL4, HS3ST3B1, HSD17B7, HSPB8, HTR7, IFI6, IGFBP6, IL12RB2, INSIG1, ITIH5, JPH4, KCNA5, KCNN3, KCTD12, KIAA0319, KLHL4, KREMEN2, LCK, LGALS3BP, LHFPL6, LHX4, LIPA, LIPG, LPL, LRRC17, LRRC55, LYN, MACROH2A1, MAGEH1, MAP1A, MAP2, MAP3K14, MAP6, MAPK10, MARCHF4, MBNL3, MCC, MFSD2A, MMP17, MT1H, MT2A, MTTP, NDNF, NECTIN3, NEGR1, NGFR, NID2, NPR1, NRP2, NTM, PABPC4L, PCLAF, PCSK2, PDLIM3, PDYN, PDZRN3, PHC2, PIEZO2, PIH1D2, PIPOX, PKLR, PLA2G3, PLA2G4C, PLAC9, PLEKHG3, PMP22, PNPLA3, POU3F1, PPP1R17, PRSS35, PRTG, PRUNE2, PTGER3, PTN, PTX3, PWWP3B, PYGO1, RAB17, RAB33A, RADX, RFTN2, RGS5, RHOH, RIMS1, RIPOR2, RIPPLY3, RND1, RORB, RTL5, RUNDC3B, S100A14, SAMD14, SCN4B, SCN9A, SDCBP2, SEMG1, SERPINB4, SEZ6, SHISAL1, SIT1, SLC16A12, SLC1A3, SLC24A3, SLC25A18, SLC34A2, SLC38A4, SLFN12, SLFN13, SMOC1, SOCS3, SORBS2, SPIN2A, SPX, SREBF1, ST8SIA1, ST8SIA3, STAMBPL1, STK32B, STS, STXBP5L, SYNDIG1L, SYNPO2, SYT4, TAC1, TACR3, TAGLN3, TBC1D9, TCEAL2, TEK, THEM6, TIFA, TIMP4, TLL2, TLR3, TM4SF18, TMEM176B, TMEM178A, TMEM26, TMEM88, TMSB15A, TNFRSF10A, TNFRSF11A, TNFSF11, TNIK, TNNT2, TNS2, TRPC5, TTLL7, UGT3A1, UNC80, USP3, USP51, VGLL3, VIL1, VSTM2L, WNT10B, WNT4, WSCD2, ZCCHC12, ZIC2, ZMAT1, ZNF385D, ZNF439
